Paper: PMC11669274
Source: Rummagene, which extracts columns of genes from supplementary tables. Genes are given as human symbols even where the study used another organism, and not in the table's order.

Column: pgpm-17-611.nxml-Table_1-Gene
Genes (16): ABCB1, B4GALT2, CES1, CYP1A2, CYP2C19, CYP3A4, F2R, HEMK2, IRS1, ITGA2, ITGB3, NOS3, PEAR1, PON1, PTGS1, SLC14A2

Column: pgpm-17-611.nxml-Table_3-Gene
Genes (15): ABCB1, B4GALT2, CES1, CYP1A2, CYP2C19, CYP3A4, F2R, HEMK2, IRS1, ITGA2, NOS3, PEAR1, PON1, PTGS1, SLC14A2
